Paper: PMC9954591
Gene lists read by software from the paper's tables and supplementary files (Rummagene). Names were converted to human gene symbols, whatever the organism studied; row order is not kept.

Column: cells-12-00532.nxml--Gene; cells-12-00532.nxml--Protein_Alias
Caption: or SMARCA4 (Brg1)—that generates the energy for chromatin remodelling through the hydrolysis of ATP (**Table 2**)  Summary of SMARC genes present in chromatin remodelling complexes and disease-associated mutationsBRMBRG1BAF155BAF170BAF47BAF57BAF60A, B and CDPF2SNF2LSNF2H
Genes (9): DPF2, SMARCA1, SMARCA2, SMARCA4, SMARCA5, SMARCB1, SMARCC1, SMARCC2, SMARCE1
